Paper: PMC5347040
Gene lists read by software from the paper's tables and supplementary files (Rummagene). Names were converted to human gene symbols, whatever the organism studied; row order is not kept.

Column: srep44075.nxml--Gene
Caption: RealQ SYBR Green PCR reagents (Ampliqon, Copenhagen, Denmark). The primers used are listed in **Table 2**  Nucleotide sequences of the primers used for qRT-PCRB2MCDKN1Ac-MYCBIRC5IL6IL8CCNB1CDK1CDK2CCNA2WEE1GADD45ACHEK1CHEK2CDC25BCDC25CSFNMYT1ICAM1VCAM-1CCNB2FOXM1CENPFNEK2AURKAAURKB
Genes (24): AURKA AURKB B2M BIRC5 CCNA2 CCNB1 CCNB2 CDC25B CDC25C CDK1 CDK2 CDKN1A CENPF CHEK1 CHEK2 CXCL8 FOXM1 GADD45A ICAM1 IL6 MYT1 NEK2 SFN WEE1
